Paper: PMC7697386
Source: Rummagene, which extracts columns of genes from supplementary tables. Genes are given as human symbols even where the study used another organism, and not in the table's order.

Column: 12929_2020_Article_693.nxml--Gene_symbol
Caption: universal Reverse primer (Invitrogen). The conditions of the thermal cycler were programmed as follows: **2**  The most up and down-regulated mRNA expression profile of ESCC cell lines by oligonucleotide microarray analysisNDRG1SLC2A3SMG1IL1ALIMCH1TMEM123DDX21HERC5NUDT21PLOD2BIRC3IFIT2SMC3FAM60AUBE2V2ITGAVFAM18BCETN3ITGB1NMD3HSPA1AATF5PTHLHHSPA1BC16ORF53GRWD1MPDU1TRPM2DDX54S100A2LFNGMEPCEDDX39AVENPOLR2LLYPD1LANCL2VIMb
Genes (37): PLOD2 MPDU1 SLC2A3 DDX21 LYPD1 HERC5 TRPM2 SINHCAF DDX39A IL1A LFNG SMG1 POLR2L GRWD1 ITGB1 ATF5 AVEN SMC3 DDX54 LANCL2 TMEM123 VIM UBE2V2 ITGAV MEPCE BIRC3 TVP23B CETN3 HSPA1B LIMCH1 NUDT21 PTHLH IFIT2 HSPA1A NDRG1 S100A2 NMD3
